Paper: PMC9643541
Gene lists read by software from the paper's tables and supplementary files (Rummagene). Names were converted to human gene symbols, whatever the organism studied; row order is not kept.

Column: 41416_2022_Article_1953.nxml--Calculation_method
Caption: MCC, and MNC ranked top ten essential genes from the network, listed in Table **1A and B**  Top ten genes evaluated in the PPI networks using five ranking methods (MCC, MNC, Degree, EPC and EcCentricity) by the Cytoscape App CytoHubbaAURKATRIP13CCNB2PHGDHBUB1UBE2CCDC45CDK1MYCCDC20FOXA1ARESR1GATA3MUC1AZGP1IGF1RTFF1MYBHIST2H2BERBP1CX3CL1CCL2SDC1FOSCDH1LTFAPP
Genes (26): AGR2 H2BC21 CDK1 PIP FOS FOXA1 MYC TYMS BUB1 H4C5 H4C14 CDH1 AR MAD2L1 ERBB2 H4C8 MUC1 CDC20 CCNB2 TFF1 UBE2C CCL2 BIRC5 TFF3 GATA3 CCND1

Column: 41416_2022_Article_1953.nxml--Degree
Genes (28): MAD2L1 FOS TYMS TFF3 ESR1 H4C8 GATA3 AGR2 FOXA1 BIRC5 CCL2 BUB1 CDC20 CCNB2 MUC1 PIP UBE2C MYC H2BC21 TFF1 CDK1 H2AC20 CDH1 H4C14 H4C5 CCND1 AURKA AR

Column: 41416_2022_Article_1953.nxml--MNC
Genes (30): H2AC18 SLC39A6 H2BC5 BUB1 CDC20 ESR1 BIRC5 XBP1 AURKA MAD2L1 H3C4 H4C8 AGR2 PTTG1 H4C14 H4C5 ERBB2 CDC45 GATA3 CDK1 TFF3 CCNB2 FOXA1 H2AC8 AGR3 H3C10 TFF1 UBE2C H1-2 CCND1

Column: 41416_2022_Article_1953.nxml--MCC
Genes (27): CDK1 FOS AR GATA3 PHGDH BUB1 TFF1 CCND1 MUC1 CDC45 CCNB2 H2AC20 MYC ESR1 AGR2 H2BC5 H4C8 TRIP13 TFF3 H4C14 XBP1 H4C5 AURKA UBE2C CDC20 CDH1 H2BC12

Column: 41416_2022_Article_1953.nxml--EPC
Genes (28): AR FOS ESR1 PHGDH CDH1 CDC20 CX3CL1 LTF H2BC21 CCL2 AURKA MYB AZGP1 CDK1 UBE2C SDC1 BUB1 TFF1 MUC1 IGF1R MYC TRIP13 RBP1 FOXA1 CDC45 GATA3 CCNB2 APP
